Paper: PMC13123804
Gene lists read by software from the paper's tables and supplementary files (Rummagene). Names were converted to human gene symbols, whatever the organism studied; row order is not kept.

Column: pnas.2525717123.sapp.pdf-3-Unnamed_0
Genes (35): ACP5, AIM2, APOO, ARL15, AUTS2, CCDC200, CD27, CD3D, CD3E, CD3G, CD7, CLEC12A, CSF3R, CSTA, DUSP5, EIF1B, GNA12, IL7R, JUP, L3MBTL4, LRMDA, NEIL1, NR4A1, PEF1, PLD4, RAD51B, RBFOX2, RGS2, RRN3, S100A12, SNRPD3, TEX14, TP53INP1, XYLT1, YBX3

Column: pnas.2525717123.sapp.pdf-342-gene
Genes (24): BCL6, CD38, CTLA4, CXCR4, CXCR5, FOXP3, HSPA5, IKZF2, IL2RA, IL32, IRF4, LAG3, MZB1, PDCD1, PDIA6, PRDM1, SH2D1A, SOCS1, STAT5B, TGFB1, TIGIT, TNFRSF17, TNFRSF18, XBP1
